Paper: PMC6018634
Source: Rummagene, which extracts columns of genes from supplementary tables. Genes are given as human symbols even where the study used another organism, and not in the table's order.

Column: 41467_2018_4957_MOESM4_ESM.xlsx-Pilot_1-Gene_names
Caption: Collectively, we mapped **1**  Supplementary Data 1
Genes (1094): AATF, ACBD6, ACD, ACIN1, ACP1, ACTR2, ADAR, ADK, ADNP, ADNP2, ADRM1, AHNAK, AHNAK2, AHR, AHSA1, AIP, AKAP8L, ALKBH2, ANGEL2, ANLN, ANP32E, APEX1, ARFGAP1, ARHGAP11A, ARID1B, ARID2, ARID4A, ARID4B, ARID5B, ARL14EP, ARMCX1, ASNS, ASPM, ASXL2, ATAD2, ATAD5, ATF3, ATF7, ATF7IP, ATP1A1, ATRX, AURKA, BACH2, BANP, BARD1, BAZ1A, BAZ1B, BAZ2A, BAZ2B, BBX, BCL11A, BCL11B, BCLAF1, BCOR, BCORL1, BEND3, BEND5, BEND7, BEST1, BHLHE40, BHLHE41, BLM, BMS1, BNC2, BPTF, BRCA1, BRCA2, BRD4, BRD7, BRD8, BRD9, BRIX1, BRMS1L, BUB3, BYSL, C14orf93, C1orf198, C3orf38, CACUL1, CALD1, CANX, CAPG, CASP8AP2, CASZ1, CBS, CBX1, CBX2, CBX3, CBX4, CBX5, CCAR1, CCAR2, CCDC12, CCDC158, CCDC18, CCNT1, CCT3, CCT4, CDC5L, CDC73, CDCA2, CDCA8, CDK12, CDK4, CDK5, CEBPA, CEBPB, CEBPD, CEBPZ, CELF1, CELSR1, CENPB, CENPC, CENPE, CENPH, CEP44, CEP63, CFAP36, CFL1, CHAF1A, CHD1, CHD1L, CHD3, CHD4, CHD6, CHD7, CHD8, CHD9, CKB, CLK1, CLP1, CMIP, CMSS1, CMTM3, CNOT1, COIL, COL9A3, COPB1, CORO2A, COTL1, CP, CPNE1, CPSF2, CREB3L2, CREBBP, CRTC2, CRTC3, CTCF, CTNND1, CUX1, CWC22, CXCR6, CYP19A1, CYRIB, DAXX, DCLRE1A, DCTN2, DCTN4, DDX10, DDX17, DDX18, DDX19A, DDX24, DDX27, DDX39A, DDX39B, DDX41, DDX46, DDX47, DDX5, DDX52, DGCR8, DHFR, DHX15, DHX38, DHX9, DIAPH3, DIDO1, DIS3, DKC1, DKK2, DLGAP5, DMAP1, DNAH9, DNAJC17, DNAJC8, DNMT1, DNMT3A, DNMT3B, DNTTIP1, DPF2, DROSHA, DSCC1, DSN1, DSTN, DTL, DTX2, DTX3L, DUSP11, DUSP29, DYNLL1, E2F7, EBNA1BP2, ECH1, EED, EFTUD2, EHMT1, EIF2B3, EIF3D, EIF3E, EIF3G, EIF3K, EIF4A1, EIF4A3, EIF4E2, ELAC2, ELAPOR2, ELF2, ELF4, ELK1, ELK3, ELL2, ELOB, ELOC, EME1, EMSY, ENO1, ENTR1, EP300, EPC2, ERCC6, ERF, ERI1, ESF1, ESRRA, ETFB, ETS1, ETS2, ETV3, ETV4, ETV6, EXOSC10, EZH1, EZHIP, F8, FAM111A, FAM111B, FAM120B, FAM135A, FAM161A, FANCD2, FANCI, FBL, FBXL3, FBXL5, FCHO2, FDPS, FEN1, FIGNL1, FIP1L1, FKBP4, FKBP5, FLNA, FLYWCH1, FNBP4, FOSL2, FOXC1, FOXC2, FOXF1, FOXK1, FOXK2, FOXM1, FOXN2, FOXP1, FOXP2, FOXP4, FRG1, FTSJ3, FXR1, G3BP1, GABPB2, GATAD2A, GATAD2B, GEMIN5, GLI1, GLI3, GLIS3, GLRX3, GLYR1, GMEB1, GMEB2, GMPS, GNL2, GNL3, GNL3L, GNPNAT1, GOLGA6L6, GOLPH3L, GPSM1, GREB1L, GSE1, GSTM3, GTF2I, GTF2IRD1, GTF3C1, GTF3C3, GTF3C4, GTF3C5, GTPBP4, H2AX, HAO2, HBS1L, HDAC1, HDAC2, HDAC4, HDAC5, HDGF, HDX, HEATR1, HEATR5A, HELLS, HIPK1, HIRA, HMBOX1, HMCES, HMG20B, HMGN5, HNRNPA0, HNRNPA1, HNRNPA2B1, HNRNPA3, HNRNPC, HNRNPF, HNRNPH3, HNRNPK, HNRNPL, HNRNPM, HNRNPR, HNRNPU, HNRNPUL1, HOMEZ, HOXB9, HOXC10, HP1BP3, HPF1, HR, HSF1, HSF2, HSPA8, HSPB1, IDI1, IFI16, IGF2BP2, IGFN1, IL12RB2, ILF3, INTS12, INTS3, INTS9, IRAK2, IRF2, IRF2BP1, IRF2BPL, ITGB1, ITPRID2, JDP2, JMJD1C, JMJD6, JUN, JUNB, JUND, KANSL2, KAT2A, KAT6B, KAT8, KDM1A, KDM2B, KDM3B, KDM4B, KDM5A, KDM5B, KDM5C, KHDRBS1, KIAA0825, KIAA1958, KIF22, KIF23, KIF2C, KIF4A, KLF5, KMT2C, KMT2D, KMT5B, KNL1, KPNA2, KRI1, KRR1, KRT1, KRT17, KRT72, KRT8, KRT80, L3MBTL2, L3MBTL3, LARP1, LARP7, LAS1L, LCOR, LIG1, LIG3, LIMA1, LIN54, LLPH, LMNA, LMNB1, LMNTD2, LPIN3, LRIF1, LRPPRC, LRRC41, LRRC42, LTO1, LUC7L3, MACROD1, MACROH2A1, MAFG, MAGEA4, MAGEC1, MAGED2, MAML1, MAML3, MAP4K3, MAPK14, MAPK3, MAPK7, MARK3, MATR3, MBD1, MBD3, MBD4, MBIP, MBTD1, MBTPS1, MCM10, MCM3, MCM3AP, MCM4, MCM7, MCMBP, MDC1, MECOM, MED1, MED14, MED7, MELK, MGA, MIA3, MIDEAS, MIS18BP1, MITF, MKI67, MKX, MLLT6, MLXIP, MLXIPL, MOGAT1, MORC3, MPHOSPH10, MPHOSPH6, MRGBP, MRPS23, MSANTD2, MSH2, MSL1, MSL2, MSS51, MTHFS, MVP, MYBBP1A, MYBL2, MYD88, MYEF2, MYH13, MYH9, MYO10, MYO1B, MYO9B, MYSM1, N4BP1, N4BP2L2, NAB1, NACC1, NACC2, NAE1, NAF1, NASP, NBN, NCAPG2, NCAPH2, NCOA2, NCOA3, NCOR1, NCOR2, NDC80, NDST4, NDUFA13, NELFA, NELFE, NFAT5, NFIL3, NFIX, NFKB1, NFKB2, NFRKB, NFYC, NHP2, NIFK, NKAP, NKRF, NMRAL1, NOB1, NOL10, NOL6, NOL8, NOLC1, NONO, NOP14, NOP2, NOP56, NOP58, NOSIP, NPAT, NPM1, NQO1, NR1H2, NR3C1, NR3C2, NRF1, NRIP1, NRK, NSD1, NSD2, NSD3, NSMCE1, NSMCE2, NSMCE4A, NSUN2, NTMT1, NUCLEOLIN, NUMA1, NUP155, NUP188, NUP93, NUP98, NVL, NXF1, OFD1, OGFOD1, OGFR, ORC1, ORC2, ORC5, ORC6, OTUB1, PA2G4, PACSIN1, PAPOLG, PARP1, PARP2, PAWR, PBK, PBRM1, PCBP2, PCF11, PCGF1, PCGF2, PCGF5, PCGF6, PCMTD1, PCNA, PCNX1, PDCD11, PDCD2, PDCD4, PDE3A, PDE6H, PDE8B, PEG3, PELO, PES1, PGBD1, PHC1, PHC3, PHF10, PHF12, PHF20L1, PHF21A, PHF3, PHF6, PHGDH, PHIP, PHYH, PI4KB, PIAS1, PIAS2, PIAS3, PIAS4, PIK3R2, PLAA, PLAGL2, PLEKHA2, PLRG1, PML, PMS1, PMS2, PNISR, PNKP, PNMA8B, PNN, POGK, POGZ, POLA2, POLD1, POLD2, POLD3, POLK, POLR1A, POLR1D, POLR1G, POLR2A, POLR3D, POLR3F, PON2, POU2F1, PPA1, PPIA, PPIE, PPIL1, PPIL2, PPIL4, PPM1G, PPP2R1B, PPP2R5D, PPP4R3B, PPT1, PRC1, PRDM11, PRDM2, PRDX1, PRIM1, PRIM2, PRKAG2, PRMT2IP, PROX1, PRP4K, PRPF3, PRPF31, PRPF40A, PRPF6, PRR12, PSMA4, PSMA5, PSMA7, PSMC3, PSMD1, PSMD3, PSMD4, PSME2, PSME3IP1, PTBP1, PTGES3, PTMA, PUF60, PUS10, PUS7, PWWP2A, QRICH1, QSER1, RAB11B, RAB18, RABGGTB, RACK1, RAD18, RAD21, RAD54L2, RAI1, RALY, RANBP1, RANBP2, RANBP6, RANGAP1, RAVER1, RBBP4, RBBP7, RBM10, RBM14, RBM19, RBM22, RBM25, RBM26, RBM27, RBM28, RBM33, RBM34, RBM4, RBM43, RBM45, RBM5, RBM6, RBMX2, RBP1, RCC1, RCOR1, RCOR2, REXO4, RFC1, RFX5, RHOBTB2, RING1, RLF, RLIG1, RMP64, RNF111, RNF169, RNF216, RNF32, RNF40, RNF43, RNPEP, RPA1, RPL10A, RPL11, RPL13, RPL26, RPL26L1, RPL3, RPL5, RPL7, RPL7A, RPRD2, RPS11, RPS14, RPS17, RPS3, RPS3A, RPS5, RPS8, RPSA, RREB1, RRP1, RRP12, RRP8, RSF1, RSRC2, RUVBL1, RUVBL2, RXRB, SAE1, SAFB, SAFB2, SALL1, SALL4, SAMD11, SAMHD1, SAP130, SAP18, SART1, SATB1, SCAF11, SCAF8, SCML2, SCNN1A, SCUBE3, SEC13, SENP6, SEPTIN6, SERPINH1, SETDB1, SETX, SF3A1, SF3A3, SF3B1, SF3B2, SFMBT1, SFMBT2, SGO2, SH2D2A, SHANK2, SHC4, SHPRH, SHROOM2, SIK3, SIN3A, SIX4, SKA1, SKA3, SKIL, SKP1, SKP2, SLC39A6, SLC4A1AP, SLC4A4, SLC50A1, SLF1, SLX4, SLX9, SMARCA4, SMARCA5, SMARCAD1, SMARCB1, SMARCC1, SMARCC2, SMARCE1, SMC5, SMC6, SMCHD1, SND1, SNIP1, SNRNP200, SNRNP40, SNRNP48, SNRPD2, SNRPD3, SON, SP1, SP100, SP140L, SP3, SPEF2, SPEN, SPG21, SPINDOC, SPRTN, SPTB, SQSTM1, SRBD1, SREK1, SRRM1, SRRT, SSB, SSRP1, STAMBP, STAT1, STAT2, STAT3, STAT6, STK38, STUB1, STXBP4, SUB1, SUGT1, SUMO1, SUMO2, SUMO3, SUMO4, SUPT16H, SUPT3H, SUPT5H, SUPT7L, SUV39H2, SYMPK, SYNCRIP, SYNE2, TAF1, TAF3, TAF5, TAF9B, TARDBP, TASOR, TASOR2, TBC1D1, TBC1D31, TCERG1, TCF12, TCF20, TCF3, TCF4, TCF7, TCF7L2, TCOF1, TDG, TDP1, TDP2, TENT4B, TERF2, TERF2IP, TET2, TET3, TEX15, TFAP4, TFIP11, THOC1, THRAP3, THYN1, TIMELESS, TINF2, TJP3, TK1, TLE3, TLE5, TMC2, TMED3, TMPO, TNFAIP1, TNRC18, TOE1, TOP1, TOP2A, TOP2B, TOPBP1, TOPORS, TP53BP1, TPR, TPX2, TRAF3, TRIM24, TRIM27, TRIM28, TRIM33, TRIM56, TRMT1L, TRMT5, TRPC3, TRPS1, TRRAP, TRUB1, TSHZ1, TSHZ2, TSNAX, TSR1, TTC14, TTC29, TTC33, TTC4, TTK, TTLL12, TTN, TUT1, TXNIP, TYMS, TYW2, U2SURP, UBA2, UBE2E3, UBE2I, UBE2V1, UBN1, UBN2, UBR2, UBR5, UBR7, UBTF, UBTFL1, UBXN7, UGT2B17, UHRF1, UHRF2, UIMC1, UNC13A, UNC13B, URB2, USP1, USP11, USP13, USP22, USP28, USP39, USP42, USP48, USP7, UTP11, UTP14A, UTP18, UTP20, UTP23, VCP, VCPIP1, VEZF1, VGLL3, VPS26B, VPS50, VPS72, VRK1, WAPL, WBP4, WDHD1, WDR12, WDR3, WDR36, WDR5, WDR75, WIZ, WRN, XAGE1A, XIAP, XPA, XPC, XPO5, XRCC1, XRCC4, XRCC5, XRCC6, XRN2, YEATS2, YEATS4, YLPM1, YY1, YY1AP1, ZBTB1, ZBTB10, ZBTB11, ZBTB12, ZBTB2, ZBTB20, ZBTB21, ZBTB25, ZBTB33, ZBTB35, ZBTB38, ZBTB39, ZBTB4, ZBTB40, ZBTB46, ZBTB6, ZBTB9, ZC3H11A, ZC3H14, ZCCHC17, ZCCHC4, ZCCHC7, ZEB1, ZEB2, ZFHX3, ZFHX4, ZFP1, ZFP36L1, ZFR, ZHX1, ZKSCAN1, ZMIZ1, ZMYM1, ZMYM2, ZMYM3, ZMYM4, ZMYM6, ZMYND11, ZMYND8, ZNF106, ZNF143, ZNF146, ZNF148, ZNF180, ZNF195, ZNF205, ZNF24, ZNF263, ZNF267, ZNF273, ZNF280C, ZNF281, ZNF292, ZNF318, ZNF326, ZNF35, ZNF362, ZNF445, ZNF446, ZNF451, ZNF462, ZNF467, ZNF516, ZNF518A, ZNF521, ZNF526, ZNF532, ZNF597, ZNF608, ZNF609, ZNF644, ZNF646, ZNF687, ZNF711, ZNF770, ZNF776, ZNF800, ZNF804B, ZNF827, ZNHIT6, ZSCAN25, ZSCAN29, ZSCAN31, ZWINT, ZXDC, ZZZ3

Column: 41467_2018_4957_MOESM4_ESM.xlsx-Pilot_2-Gene_names
Caption: Collectively, we mapped **1**  Supplementary Data 1
Genes (1288): ABCA6, ABCE1, ABITRAM, ABLIM1, ABRAXAS2, ACIN1, ACP1, ACTL6A, ACTR5, ADAR, ADARB2, ADD3, ADK, ADNP, ADNP2, ADRM1, AFF4, AGFG2, AHNAK, AHNAK2, AHR, AHRR, AHSA1, ALDOA, ALKBH2, ALX1, ANAPC4, ANAPC7, ANGEL2, ANKRD35, ANLN, ANP32E, ANXA5, APOB, ARHGAP21, ARHGEF39, ARID1B, ARID2, ARID4A, ARID4B, ARID5B, ARL14EP, ARPC3, ASNS, ASPM, ATAD2, ATAD5, ATF2, ATF3, ATF4, ATF7, ATF7IP, ATM, ATMIN, ATP11A, ATRIP, ATRX, ATXN2, AURKA, AURKB, BACH2, BANP, BARD1, BASP1, BAZ1A, BAZ1B, BAZ2A, BAZ2B, BBX, BCL11A, BCL11B, BCL7A, BCL7C, BCLAF1, BCLAF3, BCOR, BCORL1, BDP1, BEND3, BEND5, BHLHE40, BHLHE41, BLM, BLMH, BMS1, BNC2, BOD1L1, BOP1, BPTF, BRCA1, BRCA2, BRCC3, BRD1, BRD4, BRD7, BRD8, BRD9, BRIX1, BRMS1L, BRPF3, BRWD1, BUD13, C14orf93, C1D, C3orf38, C5orf24, CACTIN, CALD1, CAMK1D, CANX, CASP8AP2, CASZ1, CAVIN1, CBS, CBX1, CBX2, CBX3, CBX4, CBX5, CCAR1, CCAR2, CCDC12, CCNL1, CCNT1, CCT4, CCT8, CD4, CDC37, CDC5L, CDC7, CDC73, CDCA7L, CDK12, CDK13, CDK5, CEBPA, CEBPB, CEBPD, CEBPZ, CELF1, CELSR1, CENPB, CENPC, CENPH, CENPI, CENPL, CENPO, CENPQ, CEP295, CETN2, CFAP52, CFAP69, CFL1, CHAF1A, CHAF1B, CHAMP1, CHD1, CHD1L, CHD3, CHD4, CHD6, CHD8, CHD9, CHERP, CHMP4A, CHMP4B, CIZ1, CKAP5, CLEC7A, CLK1, CLMN, CLP1, CLSPN, CMIP, CMSS1, COIL, CORO2B, CPSF2, CPSF3, CRABP2, CREB3L1, CREB3L2, CREBBP, CRNKL1, CRTC2, CRTC3, CRYAB, CSDE1, CSRP2, CSTF3, CTCF, CTNNB1, CTTN, CUL3, CUX1, CUX2, CWC22, CYP1B1, CYP46A1, DAXX, DCLK3, DCLRE1A, DCTN4, DDB1, DDX1, DDX17, DDX18, DDX19A, DDX20, DDX21, DDX23, DDX24, DDX39A, DDX39B, DDX46, DDX47, DDX5, DDX54, DGCR8, DHFR, DHX38, DHX8, DHX9, DIDO1, DKC1, DMAP1, DNA2, DNAH14, DNAH6, DNMT1, DNMT3A, DNMT3B, DNTTIP2, DPF2, DPYD, DSN1, DTD1, DTL, DTX2, DYNC1LI1, EBNA1BP2, ECT2, EEF1G, EEF2, EFTUD2, EGR1, EHMT1, EHMT2, EIF4A3, EIF5, EIF5B, ELAC2, ELF2, ELF4, ELOC, EMC1, EMSY, ENO1, ENY2, EP400, EPAS1, EPB41L2, EPB41L3, EPC1, EPC2, ERCC1, ERF, ERH, ERI1, ESCO2, ESF1, ESRRA, ETS1, ETS2, ETV4, ETV5, ETV6, EXOSC10, EXOSC9, EYA3, EZH1, EZH2, FAM111A, FAM111B, FANCB, FANCD2, FANCI, FANCM, FBL, FCHO2, FEN1, FHAD1, FIGNL1, FIP1L1, FKBP4, FLG, FLNA, FLNC, FLYWCH1, FNBP4, FNDC3A, FOS, FOSL2, FOXC2, FOXF1, FOXK1, FOXK2, FOXM1, FOXN2, FOXP1, FOXP4, FSBP, FTSJ3, FUBP3, FYTTD1, GABPB2, GAPDH, GAR1, GARNL3, GATA4, GATAD1, GATAD2A, GATAD2B, GEMIN4, GEMIN5, GLG1, GLI1, GLI3, GLIPR1L2, GLIS1, GLIS3, GLYR1, GMEB1, GNL3, GNL3L, GON4L, GPATCH4, GPKOW, GPSM1, GPX5, GRAMD2B, GSAP, GSDMD, GSE1, GSTM3, GTF2I, GTF2IRD1, GTF3C1, GTF3C3, GTF3C4, GTF3C5, GTF3C6, GTSE1, H1-0, H1-2, H1-4, H1-5, H2AC21, H2AX, H2BC13, H2BC26, H2BC5, H3-4, H4C1, HCFC1, HCFC2, HDAC1, HDAC2, HDAC4, HDGF, HEATR1, HELLS, HINT1, HIPK1, HIRA, HIVEP1, HLTF, HMBOX1, HMCES, HMG20B, HMGA1, HMGN5, HNRNPA0, HNRNPA1, HNRNPA1L2, HNRNPA2B1, HNRNPA3, HNRNPC, HNRNPDL, HNRNPF, HNRNPH3, HNRNPK, HNRNPL, HNRNPM, HNRNPR, HNRNPU, HNRNPUL1, HOMEZ, HOXB9, HOXC10, HOXC11, HOXD9, HP1BP3, HPF1, HSF1, HSF2, HSPA4L, HSPA5, HSPA8, HSPB1, HSPD1, HSPE1, HUS1, IFI16, IFNE, IK, IKZF1, IKZF5, IL12RB2, IL18, ILF3, INCENP, ING1, ING3, INO80D, INO80E, INTS10, INTS12, INTS13, INTS3, INTS4, INTS6, INTS9, IRF2, ITGA3, ITGA9, ITGB1, ITGB3BP, ITPR2, ITPRID2, IVL, IWS1, JADE1, JARID2, JDP2, JMJD1C, JUN, JUNB, JUND, KANSL1, KANSL1L, KANSL2, KAT2A, KAT6A, KAT6B, KDM1A, KDM2A, KDM2B, KDM4A, KDM4B, KDM5A, KDM5B, KDM5C, KDM6A, KDM6B, KDM7A, KHDRBS1, KHDRBS3, KIAA1586, KIAA1958, KIF22, KIF23, KIF4A, KIFC1, KLF3, KLF4, KLF5, KLHL14, KMT2A, KMT2B, KMT2D, KMT5B, KMT5C, KNL1, KNOP1, KPNA2, KRR1, KRT17, KRT18, KRT7, KRT8, KRT80, KTN1, L3MBTL2, L3MBTL3, LAMB1, LARP1, LARP7, LAS1L, LCOR, LCORL, LGALS1, LIG1, LIG3, LLPH, LMNA, LMNB1, LMNB2, LMNTD1, LMOD2, LMOD3, LNP1, LNPEP, LNX2, LRIF1, LRRC45, LSM4, MACF1, MACROD2, MACROH2A1, MAFG, MAFK, MAGEA4, MAGED2, MAML1, MAP4, MAP7, MAPK14, MAPRE2, MATR3, MBD1, MBD2, MBD3, MBD4, MBIP, MBTD1, MCM2, MCM3, MCM4, MCM6, MCMBP, MDC1, MDN1, MEAF6, MECOM, MECP2, MED4, MED6, MED7, MED8, MEIS1, METAP1, MGA, MID1IP1, MIDEAS, MIER1, MIS18BP1, MITF, MKI67, MLLT3, MLLT6, MME, MORC1, MORC2, MORC3, MORF4L1, MPHOSPH10, MPHOSPH6, MRE11, MRGBP, MSANTD2, MSANTD4, MSH6, MSL1, MSL2, MTA1, MTA2, MTREX, MUC17, MUC2, MUSTN1, MVP, MYBBP1A, MYBL2, MYEF2, MYH15, MYO15A, MYO16, MYO1B, MYO9B, MYSM1, N4BP1, N4BP2L2, NAB1, NAB2, NACC1, NAF1, NARS1, NBN, NBR1, NCAPD2, NCAPG2, NCAPH2, NCBP3, NCOA2, NCOR1, NCOR2, NELFA, NELFE, NEXMIF, NFAT5, NFATC1, NFATC2, NFATC3, NFIL3, NFKB1, NFKB2, NFRKB, NGDN, NHP2, NIFK, NINL, NIPBL, NKRF, NKTR, NOC3L, NOL11, NOL4, NOL4L, NOL6, NOL7, NOL8, NOLC1, NONO, NOP2, NOP56, NOP58, NOSIP, NOVA1, NOVA2, NPAT, NPM1, NQO1, NR2C1, NR2C2, NR3C1, NR3C2, NRIP1, NSA2, NSD1, NSD2, NSD3, NSL1, NSMCE1, NSMCE2, NSMCE4A, NSUN2, NUCLEOLIN, NUMA1, NUP214, NUP50, NUP93, NUP98, NXF1, OLFML2B, OR6B1, ORC1, ORC2, ORC5, OSMR, PAGR1, PARP1, PARP14, PARP2, PASD1, PAWR, PAXBP1, PAXIP1, PBK, PBRM1, PCBP2, PCF11, PCGF1, PCGF6, PCLAF, PCLO, PCNA, PDCD11, PDE3A, PDP1, PDS5B, PDZD4, PES1, PFDN6, PGBD1, PHC1, PHC3, PHF10, PHF12, PHF13, PHF14, PHF2, PHF20L1, PHF21A, PHF23, PHF3, PHF5A, PHIP, PIAS1, PIAS2, PIAS3, PIAS4, PKM, PLA2G4F, PLAG1, PLCB3, PLCH1, PLD4, PLEKHA2, PLEKHA7, PLEKHB2, PLK1, PLRG1, PML, PMS1, PMS2, PNN, PNO1, POGK, POGZ, POLA1, POLA2, POLD1, POLD3, POLDIP3, POLR1A, POLR1G, POLR2A, POLR2G, POLR3B, POLR3D, POLR3E, POLR3F, PPHLN1, PPIA, PPIL4, PPM1G, PPP1R10, PPP2R1B, PPP2R5C, PPP2R5D, PPP4R3B, PPP6R3, PRDM1, PRDM10, PRDM11, PRDM2, PRDX1, PRDX2, PREX1, PRIM1, PRIM2, PRKDC, PRMT2IP, PRODH, PROX1, PRP4K, PRPF3, PRPF31, PRPF4, PRPF40A, PRPF6, PRPF8, PRRC2C, PSAT1, PSMA5, PSMA6, PSMC1, PSMC3, PSMD1, PSMD11, PSME4, PTGR1, PTMA, PTPN12, PUF60, PWWP2A, PWWP3B, QRICH1, QSER1, R3HCC1L, RAB18, RAB1A, RABEP1, RACK1, RAD18, RAD21, RAD51AP1, RAD54L2, RAI1, RALY, RAN, RANBP1, RANBP2, RANBP3, RANGAP1, RASSF3, RAVER1, RBBP4, RBBP6, RBBP7, RBBP8, RBFOX2, RBM12B, RBM14, RBM19, RBM22, RBM25, RBM26, RBM27, RBM28, RBM4, RBM6, RBMX2, RBP1, RBX1, RCC1, RCOR1, RCOR3, RESF1, REST, RFC1, RFX2, RFX7, RFXAP, RHNO1, RIF1, RIN1, RING1, RLF, RLIG1, RMP64, RNF111, RNF168, RNF169, RNF2, RNF216, RNF40, RNMT, RNPEP, RPA1, RPA3, RPAP3, RPGRIP1L, RPL10, RPL10A, RPL11, RPL23, RPL23A, RPL24, RPL26, RPL26L1, RPL3, RPL30, RPL35, RPL35A, RPL4, RPL5, RPL6, RPL7, RPL7A, RPL7L1, RPLP0, RPRD2, RPS15, RPS17, RPS18, RPS2, RPS3, RPS3A, RPS4X, RPS5, RPS8, RRBP1, RREB1, RRP15, RRP9, RS1, RSBN1, RSBN1L, RSF1, RSL24D1, RSRC2, RTN4, RUFY3, RUNX1, RUVBL1, RUVBL2, RXRA, RXRB, S1PR4, SACS, SAE1, SAFB, SAFB2, SALL1, SALL4, SAMHD1, SAP130, SAP18, SAP30, SARNP, SART1, SATB1, SATB2, SCAF1, SCAF11, SCML2, SCN4A, SCYL3, SEC31A, SENP1, SEPTIN10, SERBP1, SETD2, SETDB1, SETX, SF3A1, SF3A2, SF3B1, SF3B2, SF3B4, SFPQ, SH3GLB1, SHMT1, SHPRH, SIK3, SIN3A, SIN3B, SIX4, SKA1, SKA2, SKIC8, SKIL, SLC16A3, SLC1A4, SLC25A41, SLC39A13, SLC3A2, SLC5A8, SLF1, SLF2, SLTM, SLU7, SLX4, SLX4IP, SMAD4, SMARCA1, SMARCA4, SMARCA5, SMARCAL1, SMARCB1, SMARCC1, SMARCC2, SMARCE1, SMC1A, SMC3, SMC5, SMC6, SMCHD1, SNIP1, SNRNP200, SNRNP35, SNRNP40, SNRPA, SNRPB2, SNRPD2, SNRPD3, SNW1, SON, SP1, SP100, SP140L, SP3, SPECC1, SPEN, SPINDOC, SPRTN, SPTY2D1, SQSTM1, SRBD1, SRCAP, SREK1, SRF, SRRM1, SRRM2, SRSF1, SS18, SSRP1, ST18, STAG1, STAM, STAT3, STAT5B, STIP1, SUB1, SUDS3, SUFU, SUMO1, SUMO2, SUMO3, SUMO4, SUN1, SUPT16H, SUPT20H, SUPT3H, SUPT5H, SUPT7L, SUZ12, SYMPK, SYNCRIP, SYNE1, SYNE2, SYNPR, TAF1, TAF10, TAF12, TAF3, TAF5, TAF6, TAGLN2, TARDBP, TASOR, TASOR2, TBC1D9B, TBL1XR1, TBL3, TCERG1, TCF12, TCF20, TCF3, TCF7L2, TCOF1, TDG, TDP2, TDRD3, TERF1, TERF2, TERF2IP, TESPA1, TET3, TFAP2A, TFAP4, TFE3, TFEB, TFEC, TFIP11, TFPT, TGS1, THOC1, THOC3, THRAP3, THYN1, TINF2, TMEM201, TMEM214, TMOD3, TMPO, TMSB4X, TNFRSF11B, TNRC18, TOMM70, TOP1, TOP2A, TOP2B, TOPBP1, TOPORS, TOR1AIP1, TP53BP1, TPH1, TPI1, TPR, TRIM24, TRIM28, TRIM33, TRMT1L, TRMT5, TRPS1, TRRAP, TSBP1, TSEN34, TSHZ2, TSNAX, TSR1, TSR3, TTC14, TTC29, TTC5, TTF1, TTLL12, TTN, TUT1, TYMS, TYW2, U2AF2, U2SURP, UBA2, UBE2I, UBN2, UBQLN1, UBR5, UBR7, UBTF, UBXN7, UHRF1, UHRF2, UIMC1, UNC13A, USP11, USP13, USP28, USP36, USP39, USP7, UTP14A, UTP15, UTP18, UTP20, UTP23, UTP6, VCP, VCPIP1, VEZF1, VGLL3, VIM, VIRMA, VPS13C, VPS50, VPS72, VRK1, WBP11, WBP4, WDHD1, WDR12, WDR33, WDR36, WDR43, WDR46, WDR5, WDR70, WDR74, WDR75, WIZ, WRNIP1, XAGE1A, XBP1, XPC, XRCC5, XRCC6, XRN2, YBX1, YEATS2, YLPM1, ZBED1, ZBTB1, ZBTB10, ZBTB11, ZBTB17, ZBTB18, ZBTB2, ZBTB20, ZBTB21, ZBTB25, ZBTB26, ZBTB35, ZBTB38, ZBTB39, ZBTB4, ZBTB43, ZBTB46, ZBTB47, ZBTB6, ZBTB9, ZC3H11A, ZC3H13, ZC3H14, ZC3H18, ZC3H8, ZCCHC7, ZCRB1, ZEB1, ZEB2, ZFC3H1, ZFHX3, ZFHX4, ZFP1, ZFP62, ZFPM2, ZFR, ZFTRAF1, ZGPAT, ZHX1, ZKSCAN3, ZKSCAN4, ZMAT2, ZMIZ1, ZMYM1, ZMYM2, ZMYM3, ZMYM4, ZMYM6, ZMYND11, ZMYND8, ZNF106, ZNF143, ZNF146, ZNF148, ZNF174, ZNF180, ZNF189, ZNF20, ZNF202, ZNF239, ZNF24, ZNF250, ZNF263, ZNF280C, ZNF280D, ZNF281, ZNF282, ZNF292, ZNF296, ZNF316, ZNF318, ZNF319, ZNF326, ZNF33A, ZNF346, ZNF35, ZNF354A, ZNF362, ZNF394, ZNF397, ZNF398, ZNF423, ZNF444, ZNF446, ZNF451, ZNF460, ZNF462, ZNF467, ZNF48, ZNF496, ZNF512, ZNF516, ZNF518A, ZNF518B, ZNF521, ZNF532, ZNF567, ZNF579, ZNF592, ZNF597, ZNF608, ZNF618, ZNF627, ZNF629, ZNF638, ZNF639, ZNF644, ZNF646, ZNF652, ZNF680, ZNF687, ZNF691, ZNF711, ZNF746, ZNF76, ZNF770, ZNF775, ZNF800, ZNF827, ZNF92, ZNHIT6, ZRANB3, ZSCAN21, ZSCAN25, ZZZ3

Column: 41467_2018_4957_MOESM14_ESM.xlsx-Hendriks_Data_S11-Gene_names
Caption: of SUMO target proteins (Fig. 5a, b), SUMO-phosphorylation co-modification (Fig. 5c, d, Supplementary Data **11**)  Supplementary Data 11
Genes (294): ABRAXAS1, ADNP, ALKBH5, ANAPC4, ATAD2, ATAD5, ATF6, ATF7IP, ATRIP, ATRX, BACH2, BAHD1, BARX1, BBX, BCL11A, BCL7A, BCLAF1, BCOR, BCORL1, BHLHE41, BNC2, BRD4, BRD8, BRF2, BRIP1, BRWD1, CA2, CACTIN, CASP8AP2, CBX4, CCDC152, CCNL1, CDC25A, CDC25C, CDK12, CENPC, CENPE, CHAF1A, CHAF1B, CHD4, CHD8, CHD9, CHRND, CLSPN, CWF19L2, CYB5R1, DAXX, DCLRE1A, DGKK, DHX9, DNAH14, DNMT3A, DNMT3B, DNTTIP2, DST, DTL, ELF4, EOMES, ERCC1, ESRRA, ESRRB, FOSL2, FOXC1, FOXC2, FOXF1, FOXK1, FOXM1, FOXP1, FSHR, GCFC2, GLI2, GLI3, GOLGB1, GSE1, GTF2I, GTF2IRD1, GTF3C1, GTF3C3, H2AC20, HDAC1, HES4, HJURP, HMCES, HNRNPA0, HNRNPA1, HNRNPA3, HNRNPC, HNRNPM, HOXC10, HPS3, HSF1, INTS3, IRF2BP1, JMJD1C, KDM1B, KDM5C, KIF22, KIF23, KLF10, KMT2C, KMT2D, L3MBTL2, LAS1L, LIG1, LIG3, LIN52, LRIF1, LRRFIP1, LRWD1, MATR3, MBD1, MBIP, MCM10, MCM9, MCPH1, MECOM, MEF2D, MELK, MGA, MIS18BP1, MKI67, MKNK2, MRPL3, MSH6, MSL1, MUC19, MYB, MYBL2, MYC, NAB1, NACC1, NACC2, NCAPH2, NCOA2, NCOA3, NCOR1, NCOR2, NEIL3, NFIL3, NKX2-5, NOL7, NONO, NOP56, NOP58, NPM1, NR3C1, NUMA1, OGFR, ORC3, PARN, PAXBP1, PCBP2, PCF11, PCGF3, PDCD4, PHC1, PHC3, PHF10, PHF20, PHF8, PIAS1, PIAS2, PIAS3, PML, POGZ, POLA2, POLR1G, POLR3E, PPARG, PPP1CA, PPP1CB, PRDM11, PRDM16, PRDX6, PRMT2IP, PROSER1, PROX1, PRPF31, PRPF40A, PRRC2C, PYCR2, QRICH1, R3HCC1L, RAD18, RAVER1, RBM12B, RBM15, RBM20, RBM25, RBM33, RCOR1, RCOR2, RERE, RNF169, RPUSD2, RRP7A, RSF1, RSRC2, SAFB, SAFB2, SALL1, SALL2, SALL3, SCML2, SETDB1, SETX, SF3B1, SIRT6, SKP2, SLF2, SLU7, SLX4, SLX9, SMARCA5, SNIP1, SNUPN, SON, SPEN, SPRTN, SRBD1, SRRM1, SRRM2, SSB, STUB1, SUMO1, SYMPK, TAF12, TASOR2, TCF20, TCOF1, TEAD4, TERF2, TFPT, TIGD5, TIMELESS, TINF2, TNRC18, TOP2A, TOP2B, TOPORS, TP53, TP53BP1, TP73, TRIM24, TRIM28, TRIM33, TRRAP, TSHZ3, UBN2, UHRF1, UIMC1, UNC13B, USP39, WDHD1, WDR43, WDR5, WIZ, XBP1, YEATS2, YY1AP1, ZBTB21, ZBTB3, ZBTB38, ZBTB44, ZBTB46, ZBTB5, ZBTB9, ZC3H11A, ZC3H14, ZCCHC12, ZEB2, ZFHX3, ZFHX4, ZFPM2, ZKSCAN3, ZMYM1, ZMYM2, ZMYM3, ZMYM4, ZMYND8, ZNF106, ZNF263, ZNF280C, ZNF318, ZNF354A, ZNF444, ZNF451, ZNF503, ZNF518A, ZNF644, ZNF687, ZNF703, ZNF800, ZNF827
